Paper: PMC2873572
Source: Rummagene, which extracts columns of genes from supplementary tables. Genes are given as human symbols even where the study used another organism, and not in the table's order.

Column: 1546-0096-8-12.nxml--Gene
Caption: leading to bone dysplasia. Patients subsequently experience pain, dysfunction and disability. First described in **1**  New Nomenclature from Nosology and Classification of Genetic Skeletal Disorders (2006 Revision) Osteolysis group - adapted from International Skeletal Dysplasia Society with permission [4]TNFRSF11ACMG2LMNAZMPSTE24MMP2
Genes (5): ANTXR2, LMNA, MMP2, TNFRSF11A, ZMPSTE24
